Paper: PMC10673759
Gene lists read by software from the paper's tables and supplementary files (Rummagene). Names were converted to human gene symbols, whatever the organism studied; row order is not kept.

Column: 428_2023_3673_MOESM1_ESM.docx-0-Antibody
Caption: controls. Clone antibodies, dilutions, and other technical data are summarized in Supplementary Material 1-Table **S1**  Supplementary file1 (DOCX 15 KB)
Genes (9): CA9, MME, SDHB, FH, TFE3, AMACR, GATA3, KRT7, PAX8

Column: 428_2023_Article_3673.nxml--Gene
Caption: by NGS panels, including tumors from the current study (summarized in Tables 2 and **3**)  Mutational landscape of LOTs (our case series and review of the literature)TSC1TSC2MTORSTK11PTENFOXP1FGFR3NF2METPIK3CARHEBCDKN2AEZH2SETD2NOTCH1NOTCH4WT
Genes (16): PIK3CA, SETD2, NOTCH4, NF2, CDKN2A, STK11, FGFR3, FOXP1, MTOR, TSC2, NOTCH1, RHEB, TSC1, EZH2, MET, PTEN
